Paper: PMC12672346
Gene lists read by software from the paper's tables and supplementary files (Rummagene). Names were converted to human gene symbols, whatever the organism studied; row order is not kept.

Column: fimmu-16-1704045.nxml-Table_2-Marker
Genes (7): CD40, CD14, CD80, CD86, CD209, CXCR4, CD83
